Paper: PMC12781588
Source: Rummagene, which extracts columns of genes from supplementary tables. Genes are given as human symbols even where the study used another organism, and not in the table's order.

Column: 13073_2025_1587_MOESM1_ESM.xlsx-Table_S2-Genename
Genes (72): ALKBH1 ALKBH2 ALKBH3 ALKBH4 ASH1L CARM1 DNMT1 DNMT3A DNMT3B DOT1L EHMT1 EHMT2 EZH1 EZH2 FBL FBLL1 FTO HEMK2 JARID2 KANSL1 KANSL2 KANSL3 KAT8 KMT2A KMT2B KMT2C KMT2D KMT2E KMT5A KMT5B KMT5C MCRS1 MECOM METTL4 MGMT NSD1 NSD2 NSD3 OGT PHF20 PRDM2 PRDM7 PRDM8 PRDM9 PRMT1 PRMT2 PRMT3 PRMT5 PRMT6 PRMT7 PRMT8 RRP8 SETBP1 SETD1A SETD1B SETD2 SETD3 SETD4 SETD5 SETD7 SETDB1 SETDB2 SMYD1 SMYD2 SMYD3 SMYD5 SUV39H1 SUV39H2 TP53BP1 TRMT112 TTLL12 WDR5

Column: 13073_2025_1587_MOESM1_ESM.xlsx-Table_S7-UCSC_Gene_name_s
Genes (76): ABCC12 ACER1 ADM2 ANKRD23 ARHGAP35 ATP8A2 C1orf159 CACNG2 CDH13 CFTR CHCHD6 CLEC3B CLMB CNBD1 COL20A1 COL4A2 CPXM2 CRYGB DAB1 DGKQ DIP2C EFR3B EPB41L4A ERCC4 ERFE FBXL7 GJD4 GLI2 HSF5 HSPA12B IGDCC3 ISL1 KCNB2 KCNK15 KCTD1 KLF4 KLHL29 KLHL40 KNDC1 KSR2 MEGF11 MSX2 MVB12B MYO5B MYOM3 NANOS2 NAV3 NTSR1 OPRD1 PLXNB2 PNLDC1 PPP2R2C PRIMA1 PRSS50 QPRT RAI1 RBFOX3 RNF220 RPH3AL RXFP3 SATB2 SLC6A19 SLC6A3 SLC9A3 SPSB4 ST8SIA2 TBC1D16 TENM2 TJP1 TNR TNXB TRAF7 TRPM8 UIMC1 UNKL WTIP
